Gene lists read by software from the paper's tables and supplementary files (Rummagene). Names were converted to human gene symbols, whatever the organism studied; row order is not kept.

Genes (228): URI1 POLR1G SDHAF1 LTBP4 ZNF568 IZUMO2 PRIM2 CNTN1 ZFP36 GARRE1 ZNF254 TTC34 TGFB1 DEDD2 SIX5 CLPTM1 NBPF1 GLRA1 HGSNAT ZC3H18 TWF1 SLCO5A1 GEMIN7 SRGAP1 CPA6 RIPK2 ZNF180 SPIN4 TMEM63C PSMD14 LYPD6B ALG10B NFKBID DPY19L3 DLGAP4 KIRREL2 NPAS4 SCAF11 B3GNT8 HNRNPL KCNJ12 SNX16 RTN2 OR7D2 DMWD PSMD8 TEAD4 ZNF155 BAZ1B DEFB115 EXD3 TOX UBTD1 CLASRP FRG2C TP53TG3C ZNF146 ARID1B SYNCRIP ITPK1 CUL2 EGLN2 MAG CRIP2 ZNF45 CACNA1B B9D2 EP300 ZNF574 TRIM49B GPATCH1 RBM42 TCF24 TMEM242 FXYD5 TEX101 WTIP EPHA3 CELF4 ZNF569 ARID2 FBXO30 RGS9BP TMEM126B ZNF546 LRRK2 EMB VASP LSM14A KIF21A CPNE8 CLVS1 MUC19 RYR1 RPAP3 ATP4A DLGAP3 CEBPG MAMDC2 IGFLR1 TYROBP BLOC1S3 SENP5 ERCC1 SRRM3 LSR DDAH1 TEDC1 SPTBN4 GH1 BAIAP2L1 VDR NUDT19 CWH43 NUMBL PEX2 EPHA10 EID2 PDE4DIP XKR7 DLL3 IRGQ PDZRN4 FOSB ZNF19 PRMT8 AXL CNTNAP3B CACNA1C XKR4 YAF2 RABAC1 UNC45B TAS1R3 TTPA GXYLT1 APLP1 TMEM181 NELL2 FAM24A TANC1 GUF1 TSLIG3C ZFP82 VRK3 MAN1A1 TPTE DMPK ZNF575 ACTN4 PPP1R37 HSPB6 GPR6 ETV2 L1CAM DHX32 RPS19 ANKRD27 TOMM40 RGS20 CHCHD7 TMEM250 PLEKHG2 BARHL1 SDCBP ERF SLC35F1 ANO6 C19orf12 UBA2 ZNF235 MLLT3 ZNF302 BRF1 PRICKLE1 NPHS1 SYT7 CEBPD CYP2A13 DMAC2 BCL3 SIPA1L3 CCDC97 RAP1GAP CYP2A7 RCOR1 TMEM106A ZNF571 HES3 ACP7 MYO1D CAPNS1 C19orf47 VGF NID1 TMEM117 LIN28A PTPRN2 MEGF8 SNAP25 IRF2BPL FBL UTRN KCNN4 POU2F2 ZNF566 KCTD15 CIC SHCBP1 UPK1A MPC1 FCGBP FBXO17 STX16 CEP89 DGCR6 ZNF507 CHST8 PAIP1 CDC27 CYB5R4 HPCA ZNF595 SLC2A13 AMIGO2 RINL TMEM147 TTC9B
Column: NIHMS1500330-supplement-4.xlsx-S_Table_1_FLAG_ChIP-seq_peaks-NearestGene
Caption: flanking H3K27 pre-acetylated sites, was also observed in these cells (Fig. 6a, b and **Supplementary Table 1**)

Genes (158): RTN2 DHX32 TMEM242 SENP5 HSPB6 TCF24 FBL SYNCRIP NUDT19 ZNF146 SRRM3 BRF1 RCOR1 TMEM250 POLR1G ZNF302 APLP1 AXL FCGBP B9D2 PSMD14 CCDC97 ZNF575 URI1 SNX16 LTBP4 CLPTM1 KCNN4 BCL3 MEGF8 CACNA1B CIC FXYD5 TTC9B CYB5R4 TMEM106A FOSB EGLN2 CHCHD7 TANC1 TWF1 EMB SIX5 MYO1D NFKBID ZNF155 RBM42 RIPK2 NUMBL TOMM40 UTRN DLL3 DPY19L3 ARID1B SPIN4 IRGQ ZNF235 TEDC1 RPS19 CAPNS1 PAIP1 TPTE SDHAF1 PPP1R37 SIPA1L3 ANO6 TSLIG3C ZNF546 DMPK STX16 EID2 TGFB1 DMWD CEBPD ZNF595 NELL2 CLASRP TTPA CPNE8 ZNF569 SLCO5A1 CEBPG ETV2 ARID2 UBA2 IGFLR1 ACTN4 GARRE1 GXYLT1 GEMIN7 NID1 DMAC2 HNRNPL ZNF254 SNAP25 SLC2A13 ZNF574 MAN1A1 CEP89 ITPK1 PRIM2 CWH43 SDCBP BAIAP2L1 CRIP2 CNTNAP3B B3GNT8 DEDD2 UNC45B SCAF11 ZFP82 ZNF507 BAZ1B MPC1 PLEKHG2 ZNF180 BLOC1S3 TMEM147 PSMD8 UPK1A TTC34 RINL KIRREL2 VASP KCTD15 ACP7 C19orf12 VGF LSM14A RGS20 TOX HES3 SPTBN4 TEAD4 RABAC1 ERF TMEM181 ANKRD27 ERCC1 FBXO17 C19orf47 LSR YAF2 ATP4A TP53TG3C RGS9BP ZFP36 IRF2BPL SLC35F1 VDR PDE4DIP WTIP GPATCH1 TMEM126B TYROBP FBXO30 NBPF1 EP300
Column: NIHMS1500330-supplement-4.xlsx-S_Table_2_H3K27-acetylated_loci-NearestGene
Caption: flanking H3K27 pre-acetylated sites, was also observed in these cells (Fig. 6a, b and **Supplementary Table 1**)

Paper: PMC6482957
